Paper: PMC11358038
Source: Rummagene, which extracts columns of genes from supplementary tables. Genes are given as human symbols even where the study used another organism, and not in the table's order.

Column: 44161_2024_487_MOESM3_ESM.xlsx-Suppl_Data_Table_2-Unnamed_2; 44161_2024_487_MOESM9_ESM.xlsx-Fig_4f-Unnamed_1
Genes (53): ARAF, ATR, BRAF, CDK10, CDK14, CDK15, CDK17, CDK2, CDK3, CDK4, CDK5, CDK6, CDK7, CDK9, CDKL1, CDKL2, CDKL5, CHEK1, CHEK2, CILK1, COQ8A, DAPK1, DAPK2, DAPK3, DCLK1, DYRK1A, MAPK1, MAPK10, MAPK14, MAPK15, MAPK3, MAPK7, MAPK8, MAPK9, MAPKAPK2, MAPKAPK3, MKNK2, PAK1, PKD1, PRKG1, PRKG2, PRKX, RAF1, ROCK1, ROCK2, RPS6KA2, RPS6KA3, RPS6KA5, RPS6KC1, RPS6KL1, SGK2, TBK1, TEX14
